Paper: PMC11731801
Source: Rummagene, which extracts columns of genes from supplementary tables. Genes are given as human symbols even where the study used another organism, and not in the table's order.

Column: NarraJ-4-e938.nxml-Table_1-Gene_name
Genes (21): ATXN7L1, BAG6, CCHCR1, CDC42, ELF1, FCRL4, GSDMB, HLA-B, HLA-DPB1, HLA-DQA1, HLA-DQA2, HLA-G, LTA, MECOM, MICA, MICB, PARP2, PDE4B, PRRC2A, ZKSCAN3, ZPBP2
